Paper: PMC4034097
Gene lists read by software from the paper's tables and supplementary files (Rummagene). Names were converted to human gene symbols, whatever the organism studied; row order is not kept.

Column: pharmaceuticals-03-02768.nxml--Functional_role_for_channel_in_healthy; pharmaceuticals-03-02768.nxml--Altered_channel_function_or_expression_in_gut_based_inflammatory_models
Caption: TRPV1 in Gastro-Oesoghageal Reflux Disease, Functional Dyspepsia, Inflammatory Bowel Disease and Irritable Bowel Syndrome (**Table 2**)  Summarizes the ion channels implicated in signaling gut based “inflammatory” or “chronic” pain and details where (gut innervating neurons, gut innervating afferents or whole animal gut based recordings) this function was demonstrated. This table also documents which channels have altered expression in gut based human pain syndromes. √: Indicates a demonstrated role for this channel in gut neurons, gut afferents or whole animal gut based recordings; X: Indicates no demonstrated role for this channel; ND: indicates the function of this channel has not been determined in the setting specifiedTRPV1TRPV4TRPA1ASIC1ASIC2ASIC3NaV1.5NaV1.7NaV1.8NaV1.9Kv
Genes (6): TRPV4, ASIC1, TRPV1, TRPA1, ASIC3, ASIC2
